Source: Rummagene, which extracts columns of genes from supplementary tables. Genes are given as human symbols even where the study used another organism, and not in the table's order.

Genes (17): PSMC1, PSMC2, PSMC3, PSMC4, PSMC5, PSMC6, PSMD1, PSMD11, PSMD12, PSMD13, PSMD14, PSMD2, PSMD3, PSMD4, PSMD6, PSMD7, PSMD8
Column: v1.xml-Table_1-Gene_code_Human

Paper: PMC6765334
